Source: Rummagene, which extracts columns of genes from supplementary tables. Genes are given as human symbols even where the study used another organism, and not in the table's order.

Genes (45): GATA3, IFIT3, TPR, PLSCR1, TRIM6, PYHIN1, XAF1, IFNAR2, STAR, IRF1, KLHL20, AIM2, ACOD1, TLR3, IFNB1, PNPT1, EIF2AK2, UBE2K, IFI16, IFITM3, IFITM2, RO60, IFIT2, IFITM1, NDUFA13, UBE2G2, IRGM, CAPN2, IRGC, PDE12, MNDA, TREX1, ADAR, AXL, STING1, IKBKE, HTRA2, MX2, STAT1, CDC34, IFNAR1, LAMP3, SHFL, GAS6, BST2
Column: DataSheet_1.xlsx-Table_S1-Table_S1_List_of_genes_used_to_calculate_the_interferon_stimulated_genes_ISGs_score
Caption: samples (27 patients × two-time points) and confirmed the absence of outlier samples ( **Supplementary Figure 1**)  Click here for additional data file

Genes (200): STAT2, RTP4, TDRD7, TNFAIP2, CASP4, RNF31, VAMP8, RNF213, LATS2, EIF2AK2, UBE2L6, SOCS1, BST2, SAMHD1, PSMB2, FPR1, SRI, TMT1B, IL15, PSMA3, FCGR1A, RBCK1, IL10RA, SAMD9L, IL15RA, PSME1, GBP4, CCL2, CD38, TXNIP, CCL5, HERC6, C1S, IL7, BPGM, RSAD2, PLA2G4A, PARP14, IFI44L, PNP, PSMA2, LGALS3BP, MYD88, NCOA3, BANK1, TRIM25, ISOC1, NFKB1, HLA-DMA, PSMB10, CMKLR1, PFKP, IRF9, LAP3, FGL2, IFI44, MX2, P2RY14, GPR18, SLAMF7, CASP8, IFI35, MT2A, PTPN2, XCL1, RIGI, PDE4B, USP18, HLA-DRB1, SECTM1, STAT4, ARID5B, RIPK2, IFITM3, IFIT2, IRF5, NFKBIA, ST8SIA4, KLRK1, EIF4E3, TRIM14, NLRC5, CMTR1, HLA-B, PTPN1, IFIH1, MTHFD2, HLA-G, FAS, PARP12, IL18BP, RIPK1, BTG1, PIM1, IFI30, NMI, CD69, CASP1, SP110, PNPT1, IL4R, CXCL9, SELP, XAF1, TNFSF10, OAS3, CXCL11, IL2RB, GBP6, HLA-DQA1, PLSCR1, CXCL10, LY6E, PELI1, CCL7, PSMB9, CSF2RB, MVP, IFIT1, VCAM1, STAT3, ISG15, CASP3, IRF1, ZNFX1, IRF8, TNFAIP6, CFB, CD86, HIF1A, MARCHF1, SLC25A28, NUP93, GCH1, CASP7, TNFAIP3, OASL, IRF2, ADAR, APOL6, CMPK2, CFH, TAPBP, TOR1B, TRAFD1, NOD1, CD274, CDKN1A, MX1, IFNAR2, CIITA, WARS1, ISG20, CD74, PTPN6, ITGB7, IRF7, STAT1, OAS2, SOCS3, TRIM21, ST3GAL5, LCP2, SSPN, IL6, PSME2, SOD2, B2M, TRIM26, VAMP5, ARL4A, IDO1, C1R, BATF2, DDX60, CD40, IFITM2, PTGS2, OGFR, ICAM1, SERPING1, EPSTI1, HELZ2, LYSMD2, GZMA, JAK2, HLA-A, PSMB8, ZBP1, IFIT3, UPP1, RAPGEF6, SPPL2A, AUTS2, NAMPT, IRF4, TAP1, PML, DHX58, IFI27
Column: DataSheet_1.xlsx-Table_S1-Unnamed_1
Caption: samples (27 patients × two-time points) and confirmed the absence of outlier samples ( **Supplementary Figure 1**)  Click here for additional data file

Genes (16): ZNF704, CHGB, MIEF2, NOS1AP, RBFOX3, DDIT4, AREG, MYL4, OTOA, SLC67A2, CD1C, GOLGA6L4, CUX2, ITGA7, ACOT7, B3GALT1
Column: DataSheet_1.xlsx-Table_S3-Table_S3_Results_of_an_association_analysis_of_gene_expression_between_non-responders_and_responders_before_treatment
Caption: samples (27 patients × two-time points) and confirmed the absence of outlier samples ( **Supplementary Figure 1**)  Click here for additional data file

Genes (1023): CXCL16, TMSB4X, U2AF1, TLE3, CARD16, GRAMD2A, TMEM59, PROK2, BCKDK, RTF2, LARGE1, PRDM15, ZNF157, WSCD2, SEMA6A, CTXND1, ZDHHC3, CLASP2, IFITM1, YWHAB, H2AC18, SCMH1, PHLPP2, LHFPL5, CORO1A, ITGA9, CGN, ALOX5AP, CABLES1, PIP4P2, UBE2L3, TGFA, LDHA, PLA2G2F, FUT7, TMBIM6, SOD2, ARL10, NLRP4, UBQLNL, CARHSP1, GBP5, ELF3, DCTN3, HPX, SGK2, AHCYL2, CDS2, LRRC37A2, GALM, IL1R2, FAM161A, RP1L1, SCIN, NLRP5, TRIM45, HMGN2, IFIT2, PSMD4, C6orf141, SMS, AGBL2, CYSTM1, ABI3BP, BUD31, PDE8A, XKRX, PHYHIPL, RPS19BP1, GRIK4, C1S, ACOT8, RAB20, SELENOK, PRR13, USHBP1, FCAR, ATP6V1B1, CARD10, TMEM150C, TUBA1C, PTPRN2, CHCHD2, SCN4A, NUP160, ADRM1, SYNPO2L, NPR1, HTR3A, PRSS54, HSPB8, WDR1, PPP1R9A, CEP112, TMEM213, ZKSCAN8, KCNJ15, TMPRSS4, ENPP1, RAB27A, ANKRD30A, SRGAP3, LGR4, ATP2B2, CLDN1, CPT1C, TAGLN2, BCL2A1, UBE2F, ZDHHC12, CEACAM3, ADM, STX10, LY6E, STEAP4, NEB, SERPING1, WNT2B, SLC16A3, GSK3B, RSAD2, BCO2, ATP6V0E1, SNAP47, PRKAR1A, UBE2L6, CNPY3, GSDMB, MYO5B, ANXA3, PPP1R36, TCF21, HS3ST4, SLAMF8, MTOR, SH3GLB1, NINJ1, SEC61B, S100A6, LIMCH1, PLCB4, HMGB2, ITPR1, GHRL, NUCB1, SEPTIN3, LIN7A, MAX, ARFRP1, FCGR3B, GSN, IQGAP3, KCNK2, C2, POP4, ARPC2, ADAMTS4, PGLYRP2, ZNF467, RSU1, CELF6, MTHFS, PDE4C, TSG101, DNAH3, KCNJ14, BSN, ERVW-1, PSMB10, EFHD2, SLC22A13, GABBR1, SAP18, PDZRN3, NARF, CSPG5, PCDHGA1, FCGR2A, RHOG, HLA-B, SLC35G4, MYOZ3, FFAR2, EBLN2, PRDX5, FURIN, PPP1CA, DERL2, CEACAM21, DRAP1, NDUFA6, CEACAM1, SRXN1, IFIT3, TLX1, ZNF521, GABRR2, NIBAN1, UMODL1, RAC1, GOLGA6L4, OLFML1, DNASE2, ZNF583, IGSF6, CCDC60, HLA-F, KCNIP1, SLC52A1, DRICH1, PPP1R3B, BST2, TMEM140, GPAM, TXN, MUC20, LAP3, UFD1, PGF, FBXL22, NECAB3, GPS1, GADD45B, LAMTOR4, MXD1, THEMIS2, SHISA6, ARRB2, SIGLEC10, MINAR1, SUGP1, RBM44, ISG15, CSK, IFIT1, HR, CCDC124, MAP2K3, ZNF736, REEP5, CKLF, MGST3, CFAP44, WAS, SCAMP4, MYL6, HMCN2, GLI3, RNASEK, IZUMO1, BMX, SACK1F, SOX7, THADA, PACSIN2, PTAFR, MIP, ITGA11, QPCT, DCBLD2, CRADD, ZNHIT1, BICC1, PRPF31, CMTM2, OAZ1, USB1, TBCB, MAPK3, CCDC150, ZNF713, ETFA, FGF18, CUBN, SZRD1, ZNRF3, SELPLG, BSG, SNRPB, MLF2, CD300C, ZNF607, ZNF662, STOM, LRRC37A, KDR, CREB5, SCUBE3, GIPC2, CUX2, H2BC12, IMPG2, COL5A1, DLG2, CLEC18A, COX8A, TNIP1, FAM186A, CYB5R3, FHIP1A, MOCOS, ZNF239, MAP3K15, DCHS1, DDIT4, SRA1, SUPT4H1, OR1N2, H2AZ1, CD274, KLHL33, SF3B4, FPR2, AKR7L, CHRM5, NOVA2, NDUFB7, FBXO39, AGTRAP, SLC10A4, LCTL, DHRS7, PLSCR1, TDRD12, GPR108, TMEM266, MVP, ZBTB5, UBE2D3, ZNF556, MRPL34, CYP2B6, VNN2, GRM5, STARD9, NRG4, RASIP1, FUT1, STARD13, PPP1R18, TANC2, WIPF1, HCAR3, CD82, LIMK2, GCA, CLU, RGPD3, H2AJ, PCBD1, GOLGA7, IL1RAPL1, SIGLEC8, LSP1, ANKRD22, TNFRSF12A, YWHAZ, CSF1, IFITM2, CALM3, MPV17L2, TNC, FAM221B, PRKCSH, CYP4F3, ACAD11, APOL4, C16orf89, SEZ6L, HSPA6, FKBP1A, LRRC4, CCR1, OLFML2A, PPARGC1A, STAT3, ERGIC1, MAST1, USP24, PSMB2, ARMS2, TNFSF13B, POP7, ALOX5, CHMP3, CCNY, ADCY1, TCF7L1, GABARAPL1, INPP5F, CPQ, HSPA5, TF, SLC60A1, ZNF606, CLEC4E, STPG4, ADAM8, MYL4, PTGDR2, C1QC, GPSM3, CPEB1, DUSP26, KRT23, PPP4C, MAEA, FAM177A1, ATP2B3, FAM168B, AP5B1, SIAH3, ZMAT2, UPP1, B9D2, HCK, ERVFRD-1, TRIM21, TUBB4B, TIGD4, CHMP2A, ZNF605, ADGRE3, KLHL3, NLGN4X, H3-3B, LGALS3BP, RAMP1, ZNF563, OR4D9, SIGLEC5, CD53, LAPTM5, ATP6V0D1, HMGB1, LRCH2, RAB4B, PSMB9, NDUFB10, IGSF10, GLIPR2, SLC25A37, SELENOH, SRI, LRIG2, MYO18B, ROPN1L, RHOA, PPCDC, CYBC1, JRK, CSTB, TSC22D3, SPRY4, ZNF275, CINP, ATP6V0B, IBA57, SIM2, YPEL5, PRSS37, PAPPA, PDZD7, KIAA1549, VSTM5, MRPL28, HLA-E, NDEL1, LMNB1, OGFOD2, NCR3LG1, BLOC1S1, TEX51, CD59, ASB11, ARHGEF40, CLIC1, NPIPB8, IL12RB1, FUT9, RILPL2, VASP, LMOD1, ZNF75A, CDKN2D, USP10, SLC75A1, SLC22A24, CNN2, APOBEC3B, DPPA4, THBS2, TAF12, CFAP263, TSPAN15, PKD2L2, PRSS33, TAPT1, CIART, BBLN, CACHD1, RPA4, CD63, GHR, RAB5C, SEMA3D, ABTB1, POU5F1B, CROCC, NREP, CFAP57, LITAF, PDCD1LG2, PXN, NOTCH3, MRPL44, CCDC81, DDR1, NPAS2, SHFL, NEK6, POC1A, HEY1, TGM4, UBE2I, BNIP5, ARHGDIA, FBXW5, HSH2D, KCNQ5, TIFA, PHC2, GMFG, TBX3, GSTO1, SHC3, SIRT2, CHMP1A, MANSC1, TLN2, MYL12B, ZNF569, ART3, SLC35E3, GRIA2, CDC42BPG, FBXO6, IL5RA, WBP2, GPR4, GPR83, LRRC49, FLOT1, RARA, HERPUD1, DBNL, DRC11, HTATIP2, BORCS8, ZNF573, AACS, ITGAX, GBP1, CRTAC1, TREM1, ABCB4, ACAN, AKIP1, ZNF311, KDM4E, POLR3B, AVIL, STXBP2, DOK2, IL1RN, IGDCC4, KCNAB3, NANOG, BCL3, MASP2, SLC3A2, OSBPL2, IHO1, ITPRIP, TSSC4, PEPD, COPE, KLHDC8B, DSG2, ISG20, ITGB2, BAX, MPP1, DNAH8, SNX15, ZNF433, CACNA1D, ZFP3, PIGR, DDT, SOX12, RABAC1, AMPH, GPR87, PSMD7, NOS1AP, IDO1, NCF4, SLC13A5, ODAD2, EMC7, BECN1, ENSA, ZNF234, PIN1, SLIT3, HCAR2, SIMC1, TENT4A, SYT9, GET3, ERICH5, NAPA, DGAT2, ICAM3, TNFRSF10C, RBCK1, ALDH1L1, SLC22A3, CFL1, CANT1, RMI2, EPHA6, ARHGEF15, G6PD, ZYG11A, GATM, PRKD1, ARF3, PDLIM7, CCER1, ZNF560, HLA-C, APOBR, C5AR1, MCRIP1, KLF6, CAPN1, PINK1, SPTA1, GK, EIF1, PLXNA4, CH25H, RAB1B, IGFL2, TBL3, BASP1, TUB, MTX1, KRT72, SEC14L1, RER1, RIC8B, MMP9, MAPRE1, TAPBP, RBM20, PPP1R9B, ELOVL5, GLT1D1, MYO15A, DOCK6, P2RX6, EHF, CFAP251, SHISA5, MT2A, CCR3, CLDN19, HM13, PSG9, DNAJC6, BATF2, HDGF, C2orf92, POLR2J, DNAJB6, SDR9C7, LRP10, PTPN14, TALDO1, LAMTOR1, TUBA3D, C1QB, TMC5, ARPC1B, PLAUR, IFITM3, WDR62, RGS19, PROX2, UBAP1, KLHL29, XG, PDLIM2, VASH2, NAV2, CFLAR, FAS, TRIM17, NINJ2, SLC39A7, CREB3L3, EHD1, ST8SIA5, CLPTM1L, ID2, PIWIL2, FAM186B, KLB, STARD3, FAM194C, CNKSR1, MAP3K9, TRPC4, ROBO4, MSRB1, CSF2RB, PDE7B, ACTB, TTC29, KLK2, FLOT2, SURF4, ETV7, FCGR1A, RXRA, ISLR2, SQOR, TRPV3, TADA3, TINCR, HEYL, GBP2, CPLX2, NR1I3, CC2D2B, PALS1, MCF2L2, PDC, CTSA, ADGRE5, LCT, OR2C1, R3HDM4, SRP14, SLC2A3, CNBP, WIPF3, ARF1, H3-3A, INPP5J, MYEF2, NR1H2, LIPT2, S100A11, TOLLIP, ATOX1, PPP1R3E, PLIN3, MXD3, UBC, LIMD2, EPCIP, NKD1, ARID5A, TPM3, BEND4, ACOT7, TFF3, CASP4, ZDHHC18, CERS3, SIL1, CEACAM4, URB2, DNAJC12, C6orf132, B3GNT8, VRTN, CDA, ADCY6, CBX1, C20orf202, OTOF, ATP1A2, PAF1, CEBPE, YIPF3, KDELR1, SRGN, LRG1, CHI3L1, FAM153A, PXDN, CASP5, DLEC1, NDRG4, ACSL1, PYCARD, TAS2R31, POLR2E, CCDC40, PSMB1, CDC123, GUCA1C, MANF, TRIM2, DDA1, PSMB8, LYRM1, CCDC142, NDUFS7, TNFRSF11B, CD300A, ARMC9, QRICH2, SPIRE2, NPIPA1, ZMAT5, TP53I11, AQP9, CD177, SLC22A4, OR2Z1, CA4, ZFYVE9, NADK, GPR84, DEDD2, HNF4G, FPR1, AP1S1, ANP32A, EMC6, CDKN1A, ROS1, NPTN, ACSBG2, NOP10, DSCAML1, ACADS, REPS2, SLC16A10, GLRX, MEIS3, THSD7A, DLGAP2, B4GALT5, IDS, TAPBPL, NFYC, JPT1, IFI27, MRPL37, FYB1, LMAN2, CLEC4D, SEC31B, ADGRG3, CARD14, HEXIM2, NOC4L, CEACAM19, CALN1, CTPS2, GRB7, P3H3, EPSTI1, TNFRSF14, STK40, TAT, FUT6, ACTN4, CPXM2, ABCB9, TRAPPC1, ADCY5, IGSF3, KLHL34, ABHD5, PILRA, NIPAL4, HP, TBCEL, TRDN, AP2S1, NXN, RALB, DYSF, SP100, GFUS, TAS2R5, HSD3B7, PLIN1, TXNDC12, TMEM43, XKR8, VAMP5, MRPL53, TNFAIP6, PDE6D, BID, IFI35, ZNF304, MICAL3, KERA, PSME2, FBN3, H3-5, IFT172, CCND3, SCNN1A, DYNLRB1, SRPX2, NMUR2, NBPF20, VSIR, ANO7, S100A8, ECM2, TSPO, ERBB3, CMYA5, GIPR, SLC23A3, ZNF750, SLC13A4, RAB11B, ZFPL1, B2M, FKBP8, PGLYRP1, PSME1, PREX1, CD2BP2, SYBU, MATN2, CLC, A4GALT, GLMP, FILIP1L, UTP25, GDAP1L1, PDAP1, LRPAP1, NUDC, ACTR1A, GLUL, LILRA6, TEAD3, DBI, GSG1, TYROBP, SPICE1, SCUBE1, ALOX15, PON1, GPT2, ZNF112, GATA1, APOL2, TNFSF12, TAP1, MRPL16, GPC2, ISY1, CREM, GNB2, FBLIM1, CYP17A1, LAMP2, RAB8A, COMMD4, TAX1BP3, OSTF1, RAB7A, SDC4, EXOC6B, SLC3A1, GRINA, OASL, SH3BGRL3, PSG8, GABARAP, HSPA12A, EFR3B, CCDC157, CCSER1, NAMPT, ARMC6, RELCH, DHRS12, TMPRSS9, HLA-A, AQP10, LRRC4C, HHLA2, PABPC1L, SDCBP, PSD2, ADORA1, LILRA2, USP44, ZNF267, NFE2, TTLL5, S100A9, ATP2C2, TMEM120A, EPHA10, CARD19
Column: DataSheet_1.xlsx-Table_S5-Table_S5_Results_of_an_association_analysis_of_gene_expression_between_non-responders_and_responders_after_treatment
Caption: samples (27 patients × two-time points) and confirmed the absence of outlier samples ( **Supplementary Figure 1**)  Click here for additional data file

Paper: PMC9208293
